Source: Rummagene, which extracts columns of genes from supplementary tables. Genes are given as human symbols even where the study used another organism, and not in the table's order.

Genes (12): ATAD1, BDNF, CCDC80, GMEB2, MYL9, NEFH, NEFL, NEURL1, PATE1, PLOD2, RBM39, TSSK1B
Column: ACEL-23-e14230.nxml-TABLE_1-Protein

Genes (20): ATAD1, BDNF, CCDC80, CHCHD7, FGF8, GDF15, GMEB2, INHBA, KCNE5, LEFTY2, MYL9, NEFH, NEFL, NEU1, PATE1, PLOD2, RBM39, SPATA9, THBS1, TSSK1B
Column: ACEL-23-e14230.nxml-TABLE_1-Gene

Genes (1077): AAMDC, ABCF3, ACAD8, ACADL, ACADM, ACBD6, ACP1, ACRV1, ACTN4, ACVR2B, ACY1, ACY3, ACYP1, ADAM10, ADAM29, ADAMTSL1, ADAT1, ADGRG1, ADGRG2, ADH1C, ADH4, ADM, AGO3, AHSG, AKR1D1, ALDH1A3, ALDH3A1, ALDH5A1, ALOX15B, ALPP, AMH, ANGPT1, ANGPTL3, ANGPTL4, ANGPTL7, ANKRD16, ANOS1, ANXA5, ANXA7, ANXA8, AP1AR, AP1S2, AP4M1, APBB2, APCDD1, APCS, APOB, APOC2, APOL1, APOL3, APTX, ARF3, ARFGAP1, ARFIP2, ARHGAP30, ARL1, ARL5B, ARL8B, ARMC3, ART3, ATE1, ATF3, ATF5, ATF6, ATG4B, ATP5PB, ATRN, BAG5, BCAR3, BCAT2, BCL6, BDP1, BEND6, BET1L, BEX5, BGN, BID, BIN3, BLMH, BLOC1S6, BMP3, BMP5, BMP6, BMPR1B, BNIP3, BPIFA2, BRD4, BRICD5, BST1, BTLA, BTN2A2, BTN3A2, BTNL3, BUB1, C18orf32, C1QBP, C1QC, C1QTNF1, C1QTNF3, C1orf116, C1orf198, C2, C2orf66, C3, C3orf18, C7, C9, CA6, CA8, CABP7, CALN1, CAMK2B, CAMP, CAPZB, CARD9, CARNMT1, CATIP, CBLC, CCDC24, CCDC43, CCDC80, CCDC89, CCL1, CCL11, CCL14, CCL15, CCL18, CCL23, CCL26, CCL27, CCN3, CCN5, CCNH, CCT5, CD109, CD14, CD200R1L, CD207, CD22, CD244, CD274, CD28, CD320, CD47, CD48, CD5, CD63, CD7, CD70, CD72, CD86, CD8A, CD9, CDC42BPA, CDC42EP4, CDH1, CDH15, CDH20, CDH4, CDH7, CDK16, CDKL2, CDKN2C, CDNF, CDON, CDSN, CEACAM20, CEACAM8, CEBPE, CEL, CELA2A, CEMIP2, CENPV, CEP112, CER1, CERS5, CES1, CES3, CFD, CFH, CFHR2, CFL2, CFP, CGB2, CGREF1, CHAD, CHCHD7, CHFR, CHMP2A, CHMP3, CHRNB3, CHST14, CHST15, CHST2, CIRBP, CLEC2A, CLEC4C, CLEC4G, CLEC7A, CLEC9A, CLIC1, CLN5, CLPP, CLUL1, CMPK1, CNN1, CNP, CNTF, COL10A1, COL11A2, COL15A1, COL1A1, COL2A1, COL3A1, COL8A1, COLEC12, COMP, CPA2, CPB1, CPD, CPM, CPN2, CPPED1, CPXM1, CR1, CR2, CRELD1, CRISP3, CRLF1, CRLF2, CRTAM, CRTC3, CRYAA, CRYBB1, CRYGA, CRYGC, CSAG1, CSDE1, CSF2, CSF3, CSMD1, CSPG4, CST4, CST7, CT55, CTHRC1, CTRB2, CTSF, CTSH, CUBN, CUL9, CX3CL1, CXCL11, CXCL2, CXCL6, CYB5R2, CYREN, CYSRT1, CYTH4, CYTIP, DAG1, DAXX, DCLK3, DCN, DCP1B, DDX19A, DDX25, DECR1, DECR2, DEFA5, DEFB1, DEFB106A, DEFB108B, DEFB112, DEFB116, DEFB119, DEFB127, DEFB136, DESI1, DGCR2, DIABLO, DIMT1, DIXDC1, DKK2, DLK1, DLL4, DLX4, DMRTB1, DNAI1, DNAJB6, DPP7, DPYS, DSC3, DSCAM, DTNBP1, DTX1, DUT, DYTN, E2F5, EBAG9, EBI3, ECI1, EDA2R, EDIL3, EEF1A1, EFCAB14, EFNA2, EFNB2, EFNB3, EGFLAM, EHD4, EID3, EIF2A, EIF4A3, EIF4EBP2, EIF4EBP3, ELAPOR2, ELL3, ELMO1, ENG, ENO2, ENO3, ENPEP, ENPP6, ENTREP1, EPHA5, EPHA8, EPS15L1, EPS8L2, ERAP1, ERAP2, ERCC4, ERMN, ERN1, ERP29, ERP44, ESM1, ESRP1, ETNK1, ETNK2, EXOSC5, EXOSC8, F10, F8, FABP1, FABP3, FABP4, FAIM, FAM171B, FAM174A, FAM234B, FAM241A, FAM3B, FAM3D, FANK1, FAS, FBLN5, FBXO28, FBXO3, FCGR3A, FCGRT, FCHSD1, FCN2, FCN3, FCRL4, FCRL5, FCRLB, FEN1, FGF17, FGF19, FGF7, FGF8, FGFBP3, FGFR2, FHIP2A, FIBP, FKBP2, FOXL2, FSCN1, FSHB, FSTL5, FTH1, FTL, FUT5, FXYD6, G0S2, GABBR2, GALNT3, GAS2, GCH1, GCSH, GDF10, GDF15, GEMIN7, GFAP, GFER, GGPS1, GH2, GHR, GHRH, GHRL, GIMAP4, GIPC1, GIPC2, GJA1, GLIPR1, GLRX5, GLS, GLTP, GLUD1, GLUL, GNAS, GNE, GNG12, GNLY, GNRH2, GOLPH3L, GORAB, GPC3, GPI, GPR135, GPT, GPX1, GRAP, GRB10, GRB7, GRIK2, GRM4, GRN, GSTA2, GSTM1, GSTT1, GSTZ1, GTSF1, GUCA2B, GUCD1, GZMH, HABP4, HAMP, HAPLN1, HCK, HCN1, HDGFL2, HECW2, HEPACAM, HEPH, HHIP, HINT2, HLA-DQA2, HLA-DRB3, HMG20A, HMG20B, HMX3, HNMT, HNRNPM, HOMER2, HPGD, HPX, HS3ST1, HSD17B1, HSD17B14, HSF2BP, HSP90B1, HSPA6, HSPB1, HSPBP1, HTR2A, HYAL1, HYKK, ICAM1, ICAM4, ID1, IDI2, IDUA, IFNA4, IFNA6, IFNAR1, IFNGR2, IFT20, IGF1, IGFALS, IGFBP1, IGFBP3, IGSF11, IL12RB1, IL15RA, IL17RD, IL18RAP, IL1RAP, IL22, IL23R, IL2RB, IL33R, IL34, IL36RN, IL5, IL6, IL7, ILF2, ILKAP, INHBA, INHBB, INHBC, INIP, INPP4A, INPP5E, IP6K2, IQCF3, IRAK4, IRF4, ISCU, ITGAL, ITGB1BP2, ITIH3, ITM2C, JAM2, JARID2, JOSD1, JPT1, JUND, KAZALD1, KBTBD11, KCNAB2, KCNAB3, KCNE3, KCNE5, KCTD5, KEAP1, KIAA0040, KIAA0319L, KL, KLC1, KLHL12, KLHL3, KLHL40, KLHL41, KLK11, KLK14, KLK3, KLK6, KLRC3, KMT2C, KNG1, KPNA1, KPNA4, KREMEN2, KRT34, KRT72, KYNU, L3HYPDH, LCAT, LDB2, LDHC, LEAP2, LECT2, LEFTY2, LGALS3, LGALS9, LGMN, LGR4, LHB, LIFR, LILRA4, LILRB2, LILRB5, LRP2, LRRC15, LRRC3, LRRC75A, LRRN1, LRRTM1, LRSAM1, LRTM1, LSAMP, LTB4R, LY86, LYPLAL1, LYRM1, LYSMD4, LYZ, MACROD1, MACROH2A1, MAGEA10, MAGIX, MALT1, MAN1C1, MAP3K3, MAP4K3, MAPRE2, MARCO, MATN2, MAZ, MCAM, MCL1, MDGA1, MDH2, MDM4, MED4, MEGF10, MEIS2, MEOX1, MESD, METTL21C, MFAP5, MGAT4A, MGMT, MIA, MICOS10, MILR1, MKNK1, MLEC, MMP1, MMP12, MMP16, MMP20, MMP9, MNX1, MORF4L2, MOSPD1, MPIG6B, MPL, MRAP2, MRC2, MRPL2, MRRF, MST1R, MSTN, MSX2, MTHFS, MTHFSD, MTSS2, MUC16, MXI1, MYB, MYCT1, MYDGF, MYL11, MYL3, MYL6, MYL6B, MYORG, MYZAP, NAA20, NAALAD2, NADK2, NAGK, NAGS, NAMPT, NARF, NCR2, NDUFAF1, NDUFB6, NDUFV2, NECTIN1, NECTIN3, NEFH, NEFL, NELL2, NEU1, NFE2L2, NIPAL4, NLRP1, NME8, NMI, NMRAL1, NMT1, NOSIP, NOTCH2, NPNT, NPPA, NPPB, NPTX2, NPTXR, NRG4, NSMCE2, NT5C3B, NT5E, NTAQ1, NTN1, NUCLEOLIN, NUDCD2, NUDT15, NUDT16L1, NUDT2, NUTF2, OAF, OBP2B, OCIAD1, ODAD4, OLFM1, OLFM3, OLFML3, OLIG1, OOSP2, OPALIN, OPTC, OSM, OTC, OTX2, P4HB, PAPLN, PAPPA, PAWR, PCDHB1, PCDHB2, PCDHGB1, PCDHGC5, PCK2, PCYOX1, PDCD4, PDCL, PDE4A, PDE4C, PDE4D, PDGFA, PDGFRA, PDHA2, PDIA4, PELI2, PES1, PEX5, PFDN4, PFKFB1, PFN4, PGF, PGLYRP1, PGM2, PHPT1, PI3, PICK1, PID1, PIK3C3, PIK3CG, PIR, PITPNM3, PKN2, PLA2G2D, PLA2G7, PLA2R1, PLAAT3, PLAU, PLCB1, PLCXD3, PLD5, PLEK, PLEKHA3, PLEKHB1, PLEKHO2, PLG, PLXDC1, PMM1, PMP2, PNLIPRP2, PNMA2, PODXL2, POGLUT1, POLI, POLM, POMK, POSTN, POU2F1, PPA2, PPARGC1A, PPID, PPIF, PRKCD, PRLR, PRNP, PROCR, PROK1, PRPS1, PRR16, PRRG1, PRSS2, PRSS22, PRSS27, PRSS35, PRSS8, PSD2, PSG1, PSG3, PSG4, PSMA4, PSMB2, PSMD10, PSMD5, PSME3, PSPN, PTEN, PTGS2, PTK6, PTPN7, PTPRR, PTTG1, PUDP, PURB, PUS7, PVR, PYCR1, PZP, RAB11B, RAB11FIP3, RAB33A, RABGAP1L, RABL3, RACGAP1, RAD1, RAD51, RAET1L, RAMP1, RAP1GDS1, RASA1, RBM3, RBP7, RDH12, REEP2, REG1A, REG1B, REG3A, RELB, REM1, REN, RERG, RETN, RETREG1, RGS10, RGS4, RGS5, RIGI, RMDN3, RNASE13, RNASE2, RNASE4, RNASE6, RNASEH1, RNASET2, RND1, RNF128, RNF13, RNF148, RNF150, RNF31, RNF34, RNF41, RNF43, RNPEP, ROBO1, ROBO2, ROGDI, RPAIN, RPL12, RPL38, RPLP2, RPN1, RPRD1A, RPS5, RPS6KB1, RPS6KB2, RRAD, RRAGC, RRM2B, RS1, RSPO2, RTP4, SAA1, SCAND1, SCARA5, SCARB1, SCARB2, SCGB1D2, SCGB2A1, SCGN, SCIMP, SCLY, SCN3B, SCO1, SCRN3, SDC3, SDCBP, SDCBP2, SDF2, SDHAF2, SDHAF4, SELP, SELPLG, SEMA4A, SEMA4B, SEMA5A, SEMA6C, SENP1, SENP2, SENP7, SEPSECS, SEPTIN5, SERPINA6, SERPINB2, SERPINF2, SERPINI2, SETD3, SFN, SFRP1, SFRP4, SFTPD, SH3GLB1, SHANK1, SHBG, SHC1, SHISAL1, SIAH1, SIGLEC12, SIGLEC14, SIGLEC5, SIL1, SLAMF8, SLAMF9, SLC25A18, SLC35G2, SLC6A16, SLC6A9, SLCO5A1, SLITRK3, SLITRK6, SLPI, SMCO2, SMIM13, SMOC1, SNAI2, SNRPD3, SOD3, SORD, SOST, SOX10, SOX9, SPA17, SPAG7, SPANXN3, SPANXN4, SPARC, SPARCL1, SPATA20, SPATA9, SPC25, SPEF1, SPIN1, SPINK13, SPINK4, SPINK6, SPINT2, SPOCK1, SPOCK3, SPSB1, SRC, SRGN, SRP14, SSB, SSR1, SSU72, ST6GALNAC1, ST8SIA2, STC1, STK10, STK17B, SVEP1, SYT7, SYTL1, SYTL4, TAF12, TAGLN2, TANK, TATDN1, TAX1BP3, TBC1D25, TBCA, TCEAL1, TCEAL3, TCEAL5, TCF24, TCP11, TFB1M, TFF2, TFRC, TGFB1, TGFBR2, TGIF2LX, TGIF2LY, TGM1, THAP2, THBS2, TIMD4, TIMM10B, TINF2, TMEM106A, TMEM108, TMEM119, TMEM132A, TMEM132B, TMEM70, TMEM87B, TMIGD2, TMUB1, TMX1, TNC, TNFAIP1, TNFAIP6, TNFRSF10B, TNFRSF10D, TNFRSF11B, TNFRSF14, TNFRSF18, TNFRSF8, TNFSF14, TNFSF18, TNNI3, TNS4, TNXB, TOLLIP, TOM1, TOX3, TP53, TP53I3, TPM4, TPPP2, TPPP3, TPRKB, TRAF4, TRAPPC4, TREM1, TREML1, TRIM72, TRMT6, TSN, TSR3, TST, TSTD1, TTC27, TXN, TYK2, TYMS, UBC, UBE2I, UBE2Q1, UCK2, UCMA, UGP2, ULBP3, UNC119B, UPB1, UQCRB, URM1, USO1, USP19, USP4, VAPA, VASN, VEGFC, VHLL, VIT, VMAC, VOPP1, VPS29, VSIG4, VSIR, VSTM4, VTN, WFDC1, WFIKKN2, WIF1, WNT3A, WTAP, WWOX, WWP2, XPNPEP1, ZFAND2B, ZHX1, ZNF175, ZNF593, ZRANB1
Column: ACEL-23-e14230-s002.xlsx-Full_Model_Protein_Weights-EntrezGeneSymbol

Genes (58): ABCF3, ACADM, APTX, ATF5, ATL1, BID, C2, CCL15, CD109, CD70, CEL, CNTF, CPXM1, CSAG1, CSPG4, CTRB2, DEFA5, EDA2R, EEF1A1, EHD4, ENO2, FAM3D, FGF7, GDF15, GIPC2, GPI, GPT, GRIK2, IGFBP1, IL22, IL6, INIP, ISCU, JAM2, JPT1, LCAT, LILRB2, MALT1, MILR1, MMP9, MNX1, NEFH, NUTF2, OAF, OSM, PDGFRA, PLEK, ROBO2, SERPINB2, SFTPD, SIL1, SLAMF8, SLPI, SMOC1, STK17B, TCP11, WNT3A, ZNF592
Column: ACEL-23-e14230-s002.xlsx-109-Model_Protein_Weights-Target

Genes (105): ABCF3, ACADM, ADAMTSL1, ADM, APTX, ARFIP2, ATF5, BID, BMP5, BMP6, C1QTNF3, C2, CA8, CCL15, CCN5, CD109, CD70, CEL, CLEC7A, CNTF, COL3A1, CPB1, CPXM1, CSAG1, CSPG4, CT55, CTRB2, CX3CL1, DAG1, DDX19A, DEFA5, DEFB1, DEFB106A, EBAG9, EDA2R, EEF1A1, EHD4, EIF4EBP2, ENO2, FABP4, FAM3D, FAS, FCHSD1, FGF7, GDF15, GIPC2, GNLY, GOLPH3L, GPI, GPT, GRIK2, GZMH, HDGFL2, HSD17B14, IGFBP1, IL22, IL6, INIP, ISCU, ITGAL, JAM2, JPT1, KLK3, LCAT, LEFTY2, LILRB2, MALT1, MILR1, MMP9, MNX1, NEFH, NUTF2, OAF, OSM, PDGFRA, PFKFB1, PI3, PLEK, POSTN, PPARGC1A, PRNP, PRSS8, PZP, RNASE4, RNF150, ROBO2, SCARA5, SDCBP2, SDHAF2, SERPINA6, SERPINB2, SFTPD, SIL1, SLAMF8, SLPI, SMOC1, STK17B, TCP11, TMIGD2, TNFRSF10B, TNFRSF10D, TST, UQCRB, VEGFC, WNT3A
Column: ACEL-23-e14230-s002.xlsx-109-Model_Protein_Weights-EntrezGeneSymbol

Paper: PMC11488306
